Source: Rummagene, which extracts columns of genes from supplementary tables. Genes are given as human symbols even where the study used another organism, and not in the table's order.

Genes (5): TLR8 CD209 CLEC4A TLR7 RIGI
Column: v1.xml-Table_1-Host_pattern-recognition_receptor

Paper: PMC3266478
